Gene lists read by software from the paper's tables and supplementary files (Rummagene). Names were converted to human gene symbols, whatever the organism studied; row order is not kept.

Genes (10): FURIN ZMYND8 CTNND1 IP6K1 ITIH4 TRMT61A HERC1 RASGRP1 GRM5 ESR1
Column: 12937_2025_Article_1199.nxml-Table_1-Mapped_Genes; 12937_2025_1199_MOESM2_ESM.xlsx-Table_S4-Unnamed_10

Genes (7): TRMT61A CTNND1 HERC1 FURIN RASGRP1 ITIH4 IP6K1
Column: 12937_2025_1199_MOESM2_ESM.xlsx-Table_S8-Unnamed_3; 12937_2025_1199_MOESM2_ESM.xlsx-Table_S8-Unnamed_4

Paper: PMC12512799
